Paper: PMC7596315
Source: Rummagene, which extracts columns of genes from supplementary tables. Genes are given as human symbols even where the study used another organism, and not in the table's order.

Column: 41544_2020_57_MOESM1_ESM.docx-2-Symbol
Caption: miRNAs interacting with 11 antiviral host-miRNAs are identified using the PmmR database (Supplementary Table **S1**)  Additional file 1: Figure S1. Network representation of comprehensive nSARS-CoV2 responsive miRNA:TF:gene coregulatory directed tripartite network. The miRNAs, TFs and genes are denoted in blue, green and yellow colour nodes respectively. Table S1. The list of interactions between the 11 antiviral host miRNAs (highlighted in red) and their direct miRNA indicators. Table S2. The pathway enrichment of TFs and genes present in comprehensive nSARS-CoV2 responsive miRNA:TF:gene coregulatory network. Table S3. A comprehensive list of genes related to β-coronavirus extracted from literature using textmining and manual curation. Table S4. The top 10 enriched pathways miRNA-TF-gene coregulatory network that was constructed using 82 β-coronavirus genes curated from the literature. Table S5. Z-scores of different subgraphs calculated after randomization of miRNA-TF-gene-coregulatory network. Table S6. The list of the genes expressed or regulated during High altitude pulmonary edema. Table S7. The list of the 15 FFLs present in miRNA-TF-gene coregulatory network that are having common HAPE TFs/genes. Table S8. The list of TFs regulating SERPINE1 in miRNA-TF-gene coregulatory network
Genes (78): F2RL1, MX1, MARK2, RIPK1, MEFV, CEP250, FKBP15, SFTPC, ATP6AP1, IFITM1, EBLN1, CLEC4G, ATP6V1A, ACE2, HDAC2, MARK3, PPIA, PTGES2, EIF4E2, NPC1, FKBP10, HLA-B, NLRP3, HLA-C, MBL2, SIGMAR1, STAT1, PRKACA, IFNB1, TRIM56, SLC11A1, CLEC4M, GLA, IFITM3, ISG15, HLA-A, IFTAP, NEK9, IRF3, EBLN2, NDUFS1, IFNL3, IFNG, TBK1, TNF, CUL2, MASP2, TIMD4, RAE1, SCARB2, CD209, FKBP7, IMPDH2, GPT, ISG20, CCR5, BST2, CTSL, DNMT1, ABCC1, CSNK2A2, TMPRSS11D, LOX, STING1, TMPRSS2, TRIM25, TMEM97, FUT2, COMT, DCTPP1, DPP4, RIGI, HLA-DRB1, HLA-DQB1, CXCL10, CD4, LARP1, ANPEP

Column: 41544_2020_57_MOESM1_ESM.docx-5-HAPE_Genes
Genes (90): FGF7, SOS1, MUC2, CCR8, ATP6V1C1, NOX1, UQCRFS1, MAP2K7, MT-ND4, NDUFS1, MYL2, DRD1, CYP4A11, SEC61A2, ARHGEF11, NCKAP1L, CLDN23, MT-CO3, TUBA1B, PXN, GRM5, NLGN3, CXCL16, ATP6V1F, IL1B, HADHA, MT-ND6, JAK2, PRKAG2, NDUFAB1, RASGRP2, IL6, APOE, SEC61A1, IL10, PON1, ARAF, RELA, EDNRA, ADH1A, GSTT1, MT-ND1, GNB2, ARRB2, MADCAM1, IL1A, CCL24, KCNMA1, TNF, NDUFA10, SULT1A1, NFATC1, PPARA, MAP2K2, PLCB1, KDELR3, AGT, AGTR1, PAK3, IL1RN, GSTM1, NOS3, NDUFV1, SH2D2A, MT-ND2, ADH1B, CLDN6, MYLK, MAPK10, NFATC3, NRXN3, PTK2, MAP2K5, GLG1, ADRA1D, ADH1C, MT-CO1, CPT2, GSTP1, CYBA, MT-ND5, ACADM, MT-CO2, MYLK3, ACE, VCAM1, PLA2G1B, CLDN10, ACYP2, UQCRB

Column: 41544_2020_57_MOESM1_ESM.docx-6-TF
Genes (9): MYC, EP300, PPARA, POU2F1, CEBPD, REST, REL, HOXA9, FOXO1

Column: 41544_2020_57_MOESM1_ESM.docx-6-Gene
Genes (6): VCAM1, SOD2, IL10, IL6, MAP2K7, IL1RN

Column: 41544_2020_57_MOESM1_ESM.docx-7-TF
Genes (26): SMAD3, NR3C1, USF1, FOXA1, PPARG, ESR1, FOS, MYC, EP300, KLF10, RXRA, TGIF1, SMAD4, SRF, BMAL1, ESR2, PARP1, SP1, CEBPA, JUN, CEBPD, BMAL2, E2F1, NFIC, NFKB1, PPARA
